Gene lists read by software from the paper's tables and supplementary files (Rummagene). Names were converted to human gene symbols, whatever the organism studied; row order is not kept.

Genes (6): CDH5 KDR PROM1 MCAM PTPRC PECAM1
Column: main.nxml--Antibody

Paper: PMC4382576
